Paper: PMC9296904
Gene lists read by software from the paper's tables and supplementary files (Rummagene). Names were converted to human gene symbols, whatever the organism studied; row order is not kept.

Column: PHY2-10-e15398-s001.xlsx-All_sig_correlated_genes-source
Caption: rank correlation coefficient range: −0.53 to −0.48 were identified and are presented in Table **S1**  Table S1  Click here for additional data file
Genes (583): AARS1 AARSD1 AATF ABCB6 ABHD17A ABR ACAP1 ACHE ACOT8 ACSS2 ACTA2 ACTB ACTMAP ADAMTSL4 AGT AIP AK6 AKAP8 AKIRIN2 AKR7A2 AKT1S1 ALDH2 ALDH4A1 ANAPC11 ANTKMT AP1M1 AP2A1 AP3D1 APBA3 APRT AQP4 ARCN1 ARHGAP10 ARHGEF37 ARHGEF40 ART5 ARVCF ASAP3 ASB10 ATP1B4 ATP5F1B ATP5IF1 ATP5MC3 ATP5PB ATP6V0C B4GALT2 B4GAT1 BABAM1 BAD BANF1 BCAM BCKDHA BCL7C BCOR BICD2 BLTP3B BLVRB BNIP3 BOD1 BOLA1 BRD7 BRF1 BTD BTG2 C12orf75 C19orf47 C19orf53 C1orf50 CALR CAPNS1 CAPZB CARS2 CAT CAVIN1 CCDC107 CCDC124 CCDC85B CCT8 CDC34 CDC37 CDH15 CDK10 CDK2AP2 CDK5RAP2 CDKN1C CEBPB CENPB CENPT CEP20 CFAP298 CFAP410 CFAP61 CHCHD3 CHMP2A CHMP6 CHMP7 CINP CITED2 CIZ1 CLN6 CLSTN1 CLTA CLTCL1 CNOT1 COG8 COMT COMTD1 COPE COPS6 COPZ1 CPNE1 CPNE2 CPSF1 CRELD1 CRK CTDSP1 CTF1 CTNNAL1 CTNNBIP1 CTSH CYB5R3 CYTH1 CZIB DAAM2 DAZAP1 DBNL DCPS DCUN1D2 DDA1 DDIT4 DDRGK1 DDX39A DDX39B DDX3Y DDX49 DECR2 DELE1 DGAT1 DGKZ DHODH DMWD DNAJC17 DNAJC8 DVL1 DYNC1H1 DYNC1I2 DYNLRB1 DYSF EDF1 EEF1B2 EGLN2 EIF1 EIF1AX EIF2S3 EIF4G1 EIF4H EIF5A ELMOD3 ELOF1 EMC6 EMD ENTR1 EP400 EPN1 EPS15L1 ERBB2 ERP29 FAAP100 FAM3A FAM50B FARP2 FBXO21 FBXO7 FBXW5 FCGRT FEZ2 FGF6 FGFRL1 FLII FLNA FRZB FTH1 FUZ FXR2 GABARAP GADD45GIP1 GALNT2 GARRE1 GAS6 GCN1 GIPC1 GNPTG GOT2 GPAA1 GPAM GPKOW GPX4 GRIPAP1 GRK6 GSDMC GSTK1 GTF2IRD1 GTF3C1 HADH HDAC7 HDGFL2 HERC1 HEXD HIGD2A HIRIP3 HMGN2 HNRNPA1 HOOK2 HOXC10 HSF1 HSPA1A HUWE1 HYI IFT46 IGDCC4 ILK IMMP1L IMP3 IMPDH2 INF2 INO80E INPP5K INTS1 INTS4 INTS8 IP6K2 IQSEC2 IRF2BP1 IRF2BP2 ITGA7 JOSD1 JPH2 JSRP1 JUN JUND KCNA7 KCNIP2 KDM6A KHSRP KLHDC3 KREMEN1 LAMP1 LAMTOR1 LASP1 LDAF1 LDB3 LENG8 LOC730098 LONP1 LRCH4 LRP3 LRSAM1 LSM14A LSM14B LSM2 LSM4 LSM7 LZTR1 MACF1 MACROD1 MAF1 MAFK MAGEF1 MALSU1 MAP1LC3A MAP2K2 MAP3K7CL MAPK3 MBD3 MCRIP1 MCRIP2 MCU MED24 METRN METTL21A MGST1 MKS1 MLLT1 MLXIPL MMAB MN1 MORF4L2 MPG MPND MPST MRFAP1 MRPL14 MRPL42 MRPL48 MRPL53 MRPL57 MRPL58 MRPL9 MRPS25 MRPS34 MRTFA MTOR MVB12B MVD MXD4 MYH14 MYO19 MYO1C MYOM1 MYORG MYOZ2 MZT2A MZT2B NAA10 NAA80 NACA NAGK NAMPT NAP1L4 NARF NCAPH2 NCOR1 NDRG4 NDUFS2 NEB NEDD1 NELFB NEU1 NFATC1 NHP2 NLRX1 NNMT NOL7 NOSIP NPDC1 NPIPA1 NQO1 NR1H2 NR2F6 NRIP1 NSUN5 NTF4 NUDC NUDT16L1 NUMA1 NUP188 NUTF2 NXN OBSCN OCEL1 OGFOD3 OGFR OTUB1 OTUD5 P2RY2 P4HB PACS2 PALMD PARP1 PARVB PAXX PBXIP1 PCBP1 PCIF1 PCNA PDE4B PDE4C PDE4DIP PELP1 PFDN6 PGM5 PHF2 PI4KA PIAS3 PIGQ PIGU PIH1D1 PIN1 PIN4 PITPNA PKNOX2 PLA2G4C PLEKHF1 PLEKHJ1 PLIN1 PLIN4 PLP2 PMEPA1 PMVK PNMT POLE POLR2E POLR2L POP7 POPDC2 PPIA PPM1K PPP1R14C PPP1R16A PPP1R37 PPP1R3C PPP2R5B PRKDC PRPF8 PRSS23 PTMS PTOV1 PTP4A3 PTPMT1 PTPRS PUDP PWWP2B PXMP2 PYCR2 RAB11B RAB40C RABL6 RAMP1 RANBP3 RAPSN RBM38 RBP4 RCAN2 RERE REX1BD RFC2 RGMA RGS12 RITA1 RNASEK RNF157 RNPEP RNPEPL1 RNPS1 RPL13A RPL15 RPL23A RPP38 RPS15 RPS19BP1 RRM1 RRS1 RTN3 RUSC2 SAMD1 SBF1 SCARB1 SCD SCN1B SCRIB SELENBP1 SELENOH SELENOM SERPINB1 SETX SF3B3 SFSWAP SGTA SH2B2 SLC35H1 SLC44A2 SLX1B SMARCA4 SMARCD3 SMCO1 SMPD4 SNRNP35 SNRNP70 SNRPA SNRPC SNRPN SNUPN SNX21 SPEG SPNS1 SPON2 SPSB1 SPX SRI SRL SRRM2 SSBP3 SSBP4 ST3GAL6 STAT5B STEAP3 STIMATE-MUSTN1 STK11 STX4 SUGP2 SYMPK SYS1 TAB1 TAF15 TAF6 TBL3 TBX1 TBX15 TCAP TCEA2 TCF25 TCF3 TCOF1 TFE3 TFPT THAP11 THAP3 THAP7 THOP1 THYN1 TJP2 TKT TLE2 TLE5 TMBIM1 TMEM108 TMEM179B TMEM223 TMEM250 TMEM258 TMEM50B TNK2 TOB2 TP53I13 TPST2 TRAK1 TRAPPC9 TRIM28 TRIM65 TRIR TRMT1 TRMT112 TSEN2 TSPO TSPOAP1 TSSC4 TUBA1B TUBB TUBB2A TUBGCP2 TXNDC11 UBA1 UBAC2 UBALD1 UBE2F UBE2R2 UBE2T UBQLN4 UBR4 UBTD1 UPK3A UQCRFS1 UVRAG VAPA VPS4A WBP2 WDR18 WDR5 WDR70 XRCC6 YIF1A YIF1B YIPF3 YWHAE ZBTB17 ZBTB4 ZBTB7A ZFP36 ZFTRAF1 ZHX2 ZNF444 ZNF576 ZNF672 ZNF688 ZNF692 ZNF784 ZNF787 ZNF814 ZNF865 ZNG1A ZNRF1 ZRSR2 ZSWIM8

Column: PHY2-10-e15398-s001.xlsx-All_sig_correlated_genes-Gene_name
Caption: rank correlation coefficient range: −0.53 to −0.48 were identified and are presented in Table **S1**  Table S1  Click here for additional data file
Genes (584): AARS1 AARSD1 AATF ABCB6 ABHD17A ABR ACAP1 ACHE ACOT8 ACSS2 ACTA2 ACTB ACTMAP ADAMTSL4 AGT AIP AK6 AKAP8 AKIRIN2 AKR7A2 AKT1S1 ALDH2 ALDH4A1 ANAPC11 ANTKMT AP1M1 AP2A1 AP3D1 APBA3 APRT AQP4 ARCN1 ARHGAP10 ARHGEF37 ARHGEF40 ART5 ARVCF ASAP3 ASB10 ATP1B4 ATP5F1B ATP5IF1 ATP5MC3 ATP5PB ATP6V0C B4GALT2 B4GAT1 BABAM1 BAD BANF1 BCAM BCKDHA BCL7C BCOR BICD2 BLTP3B BLVRB BNIP3 BOD1 BOLA1 BRD7 BRF1 BTD BTG2 C12orf75 C19orf47 C19orf53 C1orf50 CALR CAPNS1 CAPZB CARS2 CAT CAVIN1 CCDC107 CCDC124 CCDC85B CCT8 CDC34 CDC37 CDH15 CDK10 CDK2AP2 CDK5RAP2 CDKN1C CEBPB CENPB CENPT CEP20 CFAP298 CFAP410 CFAP61 CHCHD3 CHMP2A CHMP6 CHMP7 CINP CITED2 CIZ1 CLN6 CLSTN1 CLTA CLTCL1 CNOT1 COG8 COMT COMTD1 COPE COPS6 COPZ1 CPNE1 CPNE2 CPSF1 CRELD1 CRK CTDSP1 CTF1 CTNNAL1 CTNNBIP1 CTSH CYB5R3 CYTH1 CZIB DAAM2 DAZAP1 DBNL DCPS DCUN1D2 DDA1 DDIT4 DDRGK1 DDX39A DDX39B DDX3Y DDX49 DECR2 DELE1 DGAT1 DGKZ DHODH DMWD DNAJC17 DNAJC8 DVL1 DYNC1H1 DYNC1I2 DYNLRB1 DYSF EDF1 EEF1B2 EGLN2 EIF1 EIF1AX EIF2S3 EIF4G1 EIF4H EIF5A ELMOD3 ELOF1 EMC6 EMD ENTR1 EP400 EPN1 EPS15L1 ERBB2 ERP29 FAAP100 FAM3A FAM50B FARP2 FBXO21 FBXO7 FBXW5 FCGRT FEZ2 FGF6 FGFRL1 FLII FLNA FRZB FTH1 FUZ FXR2 GABARAP GADD45GIP1 GALNT2 GARRE1 GAS6 GCN1 GIPC1 GNPTG GOT2 GPAA1 GPAM GPKOW GPX4 GRIPAP1 GRK6 GSDMC GSTK1 GTF2IRD1 GTF3C1 HADH HDAC7 HDGFL2 HERC1 HEXD HIGD2A HIRIP3 HMGN2 HNRNPA1 HOOK2 HOXC10 HSF1 HSPA1A HUWE1 HYI IFT46 IGDCC4 ILK IMMP1L IMP3 IMPDH2 INF2 INO80E INPP5K INTS1 INTS4 INTS8 IP6K2 IQSEC2 IRF2BP1 IRF2BP2 ITGA7 JOSD1 JPH2 JSRP1 JUN JUND KCNA7 KCNIP2 KDM6A KHSRP KLHDC3 KREMEN1 LAMP1 LAMTOR1 LASP1 LDAF1 LDB3 LENG8 LONP1 LRCH4 LRP3 LRSAM1 LSM14A LSM14B LSM2 LSM4 LSM7 LZTR1 MACF1 MACROD1 MAF1 MAFK MAGEF1 MALSU1 MAP1LC3A MAP2K2 MAP3K7CL MAPK3 MBD3 MCRIP1 MCRIP2 MCU MED24 METRN METTL21A MGST1 MKS1 MLLT1 MLXIPL MMAB MN1 MORF4L2 MPG MPND MPST MRFAP1 MRPL14 MRPL42 MRPL48 MRPL53 MRPL57 MRPL58 MRPL9 MRPS25 MRPS34 MRTFA MT-CO1 MT-CO2 MT-CO3 MTOR MVB12B MVD MXD4 MYH14 MYO19 MYO1C MYOM1 MYORG MYOZ2 MZT2A MZT2B NAA10 NACA NAGK NAMPT NAP1L4 NARF NCAPH2 NCOR1 NDRG4 NDUFS2 NEB NEDD1 NELFB NEU1 NFATC1 NHP2 NLRX1 NNMT NOL7 NOSIP NPDC1 NPIPA1 NQO1 NR1H2 NR2F6 NRIP1 NSUN5 NTF4 NUDC NUDT16L1 NUMA1 NUP188 NUTF2 NXN OBSCN OCEL1 OGFOD3 OGFR OTUB1 OTUD5 P2RY2 P4HB PACS2 PALMD PARP1 PARVB PAXX PBXIP1 PCBP1 PCIF1 PCNA PDE4B PDE4C PDE4DIP PELP1 PFDN6 PGM5 PHF2 PI4KA PIAS3 PIGQ PIGU PIH1D1 PIN1 PIN4 PITPNA PKNOX2 PLA2G4C PLEKHF1 PLEKHJ1 PLIN1 PLIN4 PLP2 PMEPA1 PMVK PNMT POLE POLR2E POLR2L POP7 POPDC2 PPIA PPM1K PPP1R14C PPP1R16A PPP1R37 PPP1R3C PPP2R5B PRKDC PRPF8 PRSS23 PTMS PTOV1 PTP4A3 PTPMT1 PTPRS PUDP PWWP2B PXMP2 PYCR2 RAB11B RAB40C RABL6 RAMP1 RANBP3 RAPSN RBM38 RBP4 RCAN2 RERE REX1BD RFC2 RGMA RGS12 RITA1 RNASEK RNF157 RNPEP RNPEPL1 RNPS1 RPL13A RPL15 RPL23A RPP38 RPS15 RPS19BP1 RRM1 RRS1 RTN3 RUSC2 SAMD1 SBF1 SCARB1 SCD SCN1B SCRIB SELENBP1 SELENOH SELENOM SERPINB1 SETX SF3B3 SFSWAP SGTA SH2B2 SLC35H1 SLC44A2 SLX1B SMARCA4 SMARCD3 SMCO1 SMPD4 SNRNP35 SNRNP70 SNRPA SNRPC SNRPN SNUPN SNX21 SPEG SPNS1 SPON2 SPSB1 SPX SRI SRL SRRM2 SSBP3 SSBP4 ST3GAL6 STAT5B STEAP3 STIMATE-MUSTN1 STK11 STX4 SUGP2 SYMPK SYS1 TAB1 TAF15 TAF6 TBL3 TBX1 TBX15 TCAP TCEA2 TCF25 TCF3 TCOF1 TFE3 TFPT THAP11 THAP3 THAP7 THOP1 THYN1 TJP2 TKT TLE2 TLE5 TMBIM1 TMEM108 TMEM179B TMEM223 TMEM250 TMEM258 TMEM50B TNK2 TOB2 TP53I13 TPST2 TRAK1 TRAPPC9 TRIM28 TRIM65 TRIR TRMT1 TRMT112 TSEN2 TSPO TSPOAP1 TSSC4 TUBA1B TUBB TUBB2A TUBGCP2 TXNDC11 UBA1 UBAC2 UBALD1 UBE2F UBE2R2 UBE2T UBQLN4 UBR4 UBTD1 UPK3A UQCRFS1 UVRAG VAPA VPS4A WBP2 WDR18 WDR5 WDR70 XRCC6 YIF1A YIF1B YIPF3 YWHAE ZBTB17 ZBTB4 ZBTB7A ZFP36 ZFTRAF1 ZHX2 ZNF444 ZNF576 ZNF672 ZNF688 ZNF692 ZNF784 ZNF787 ZNF814 ZNF865 ZNG1A ZNRF1 ZRSR2 ZSWIM8

Column: PHY2-10-e15398-s001.xlsx-CSA_-_All_sig_correlated_genes-source
Caption: rank correlation coefficient range: −0.53 to −0.48 were identified and are presented in Table **S1**  Table S1  Click here for additional data file
Genes (439): AARS1 AATF ABCB6 ABHD17A ABR ACAP1 ACHE ACOT8 ACSS2 ACTA2 ACTB ACTMAP ADAMTSL4 AGT AIP AK6 AKAP8 AKIRIN2 AKR7A2 ALDH2 ALDH4A1 ANAPC11 AP1M1 AP2A1 AP3D1 APBA3 AQP4 ARCN1 ARHGAP10 ARHGEF37 ARHGEF40 ART5 ARVCF ASAP3 ATP1B4 ATP5F1B ATP5IF1 ATP5MC3 ATP5PB ATP6V0C B4GALT2 B4GAT1 BABAM1 BAD BANF1 BCAM BCKDHA BCL7C BCOR BICD2 BLTP3B BLVRB BNIP3 BOD1 BOLA1 BRF1 BTD BTG2 C12orf75 C19orf53 C1orf50 CAPNS1 CAPZB CARS2 CAT CAVIN1 CCDC107 CCDC124 CDC37 CDK10 CDK2AP2 CDK5RAP2 CDKN1C CEBPB CENPB CENPT CEP20 CFAP410 CFAP61 CHCHD3 CHMP6 CINP CIZ1 CLN6 CLSTN1 CLTCL1 COG8 COMT COMTD1 CPNE1 CPNE2 CPSF1 CRELD1 CRK CTDSP1 CTF1 CTNNAL1 CTNNBIP1 CTSH CYB5R3 CYTH1 DAAM2 DAZAP1 DBNL DCPS DCUN1D2 DDIT4 DDRGK1 DDX39A DDX39B DDX3Y DDX49 DECR2 DELE1 DGAT1 DGKZ DHODH DMWD DNAJC17 DNAJC8 DVL1 DYNC1H1 DYSF EDF1 EEF1B2 EGLN2 EIF1AX EIF2S3 EIF4G1 EIF4H ELOF1 EMD EPS15L1 ERBB2 ERP29 FAAP100 FAM3A FAM50B FBXO21 FBXW5 FCGRT FEZ2 FGF6 FGFRL1 FLNA FRZB FTH1 FUZ FXR2 GADD45GIP1 GALNT2 GARRE1 GAS6 GCN1 GIPC1 GOT2 GPAA1 GPAM GPKOW GRK6 GSDMC GSTK1 GTF2IRD1 HADH HDAC7 HDGFL2 HERC1 HEXD HIRIP3 HMGN2 HOXC10 HSF1 HSPA1A HUWE1 HYI IGDCC4 ILK IMMP1L IMP3 INF2 INO80E INPP5K INTS1 IQSEC2 IRF2BP2 ITGA7 JOSD1 JPH2 JSRP1 JUN JUND KCNA7 KCNIP2 KDM6A KHSRP KLHDC3 KREMEN1 LAMP1 LAMTOR1 LASP1 LDAF1 LENG8 LOC730098 LONP1 LRCH4 LRP3 LSM14B LSM4 LSM7 LZTR1 MACF1 MAF1 MAFK MAP1LC3A MAP2K2 MAP3K7CL MAPK3 MBD3 MCRIP1 MCRIP2 MCU MED24 METRN MGST1 MLLT1 MLXIPL MN1 MPND MPST MRPL14 MRPL48 MRPL53 MRPL57 MRPS34 MVB12B MVD MXD4 MYH14 MYO19 MYO1C MYOM1 MYOZ2 MZT2A MZT2B NAA10 NAGK NAMPT NARF NCAPH2 NDRG4 NDUFS2 NELFB NFATC1 NLRX1 NNMT NOSIP NPDC1 NPIPA1 NR1H2 NR2F6 NRIP1 NTF4 NUDT16L1 NUMA1 NUTF2 NXN OCEL1 OGFOD3 OGFR OTUD5 P2RY2 P4HB PACS2 PARP1 PARVB PAXX PBXIP1 PCBP1 PCIF1 PDE4B PDE4C PELP1 PFDN6 PGM5 PHF2 PIGQ PIH1D1 PIN4 PITPNA PKNOX2 PLEKHF1 PLEKHJ1 PLIN1 PLIN4 PLP2 PMVK PNMT POLR2L POPDC2 PPM1K PPP1R14C PPP1R16A PPP1R37 PPP1R3C PRKDC PRPF8 PRSS23 PTMS PTOV1 PTP4A3 PTPMT1 PTPRS PUDP PWWP2B PXMP2 PYCR2 RAB11B RAB40C RABL6 RAMP1 RANBP3 RAPSN RBM38 RBP4 RCAN2 RERE REX1BD RGMA RGS12 RNF157 RNPEP RNPEPL1 RRM1 RRS1 RTN3 RUSC2 SAMD1 SBF1 SCARB1 SCD SCN1B SCRIB SELENBP1 SELENOH SELENOM SERPINB1 SETX SGTA SH2B2 SMCO1 SMPD4 SNRNP70 SNRPN SNX21 SPEG SPON2 SPSB1 SPX SRI SRL SRRM2 SSBP3 SSBP4 ST3GAL6 STAT5B STK11 SYMPK SYS1 TAB1 TAF15 TAF6 TBL3 TBX1 TBX15 TCAP TCEA2 TCF25 TCF3 TCOF1 TFE3 THAP11 THAP3 THAP7 THOP1 TJP2 TKT TLE2 TLE5 TMBIM1 TMEM108 TMEM179B TMEM223 TMEM250 TMEM50B TNK2 TOB2 TP53I13 TPST2 TRAK1 TRIM28 TRIM65 TRMT1 TSPO TSPOAP1 TSSC4 TUBA1B TUBB TUBB2A TUBGCP2 TXNDC11 UBA1 UBAC2 UBE2R2 UBQLN4 UBTD1 UPK3A UQCRFS1 UVRAG VPS4A WBP2 WDR18 WDR5 YIF1A ZBTB17 ZBTB4 ZBTB7A ZFP36 ZFTRAF1 ZHX2 ZNF444 ZNF576 ZNF672 ZNF692 ZNF784 ZNF787 ZNG1A ZNRF1 ZRSR2 ZSWIM8

Column: PHY2-10-e15398-s001.xlsx-CSA_-_All_sig_correlated_genes-Gene_name
Caption: rank correlation coefficient range: −0.53 to −0.48 were identified and are presented in Table **S1**  Table S1  Click here for additional data file
Genes (441): AARS1 AATF ABCB6 ABHD17A ABR ACAP1 ACHE ACOT8 ACSS2 ACTA2 ACTB ACTMAP ADAMTSL4 AGT AIP AK6 AKAP8 AKIRIN2 AKR7A2 ALDH2 ALDH4A1 ANAPC11 AP1M1 AP2A1 AP3D1 APBA3 AQP4 ARCN1 ARHGAP10 ARHGEF37 ARHGEF40 ART5 ARVCF ASAP3 ATP1B4 ATP5F1B ATP5IF1 ATP5MC3 ATP5PB ATP6V0C B4GALT2 B4GAT1 BABAM1 BAD BANF1 BCAM BCKDHA BCL7C BCOR BICD2 BLTP3B BLVRB BNIP3 BOD1 BOLA1 BRF1 BTD BTG2 C12orf75 C19orf53 C1orf50 CAPNS1 CAPZB CARS2 CAT CAVIN1 CCDC107 CCDC124 CDC37 CDK10 CDK2AP2 CDK5RAP2 CDKN1C CEBPB CENPB CENPT CEP20 CFAP410 CFAP61 CHCHD3 CHMP6 CINP CIZ1 CLN6 CLSTN1 CLTCL1 COG8 COMT COMTD1 CPNE1 CPNE2 CPSF1 CRELD1 CRK CTDSP1 CTF1 CTNNAL1 CTNNBIP1 CTSH CYB5R3 CYTH1 DAAM2 DAZAP1 DBNL DCPS DCUN1D2 DDIT4 DDRGK1 DDX39A DDX39B DDX3Y DDX49 DECR2 DELE1 DGAT1 DGKZ DHODH DMWD DNAJC17 DNAJC8 DVL1 DYNC1H1 DYSF EDF1 EEF1B2 EGLN2 EIF1AX EIF2S3 EIF4G1 EIF4H ELOF1 EMD EPS15L1 ERBB2 ERP29 FAAP100 FAM3A FAM50B FBXO21 FBXW5 FCGRT FEZ2 FGF6 FGFRL1 FLNA FRZB FTH1 FUZ FXR2 GADD45GIP1 GALNT2 GARRE1 GAS6 GCN1 GIPC1 GOT2 GPAA1 GPAM GPKOW GRK6 GSDMC GSTK1 GTF2IRD1 HADH HDAC7 HDGFL2 HERC1 HEXD HIRIP3 HMGN2 HOXC10 HSF1 HSPA1A HUWE1 HYI IGDCC4 ILK IMMP1L IMP3 INF2 INO80E INPP5K INTS1 IQSEC2 IRF2BP2 ITGA7 JOSD1 JPH2 JSRP1 JUN JUND KCNA7 KCNIP2 KDM6A KHSRP KLHDC3 KREMEN1 LAMP1 LAMTOR1 LASP1 LDAF1 LENG8 LONP1 LRCH4 LRP3 LSM14B LSM4 LSM7 LZTR1 MACF1 MAF1 MAFK MAP1LC3A MAP2K2 MAP3K7CL MAPK3 MBD3 MCRIP1 MCRIP2 MCU MED24 METRN MGST1 MLLT1 MLXIPL MN1 MPND MPST MRPL14 MRPL48 MRPL53 MRPL57 MRPS34 MT-CO1 MT-CO2 MT-CO3 MVB12B MVD MXD4 MYH14 MYO19 MYO1C MYOM1 MYOZ2 MZT2A MZT2B NAA10 NAGK NAMPT NARF NCAPH2 NDRG4 NDUFS2 NELFB NFATC1 NLRX1 NNMT NOSIP NPDC1 NPIPA1 NR1H2 NR2F6 NRIP1 NTF4 NUDT16L1 NUMA1 NUTF2 NXN OCEL1 OGFOD3 OGFR OTUD5 P2RY2 P4HB PACS2 PARP1 PARVB PAXX PBXIP1 PCBP1 PCIF1 PDE4B PDE4C PELP1 PFDN6 PGM5 PHF2 PIGQ PIH1D1 PIN4 PITPNA PKNOX2 PLEKHF1 PLEKHJ1 PLIN1 PLIN4 PLP2 PMVK PNMT POLR2L POPDC2 PPM1K PPP1R14C PPP1R16A PPP1R37 PPP1R3C PRKDC PRPF8 PRSS23 PTMS PTOV1 PTP4A3 PTPMT1 PTPRS PUDP PWWP2B PXMP2 PYCR2 RAB11B RAB40C RABL6 RAMP1 RANBP3 RAPSN RBM38 RBP4 RCAN2 RERE REX1BD RGMA RGS12 RNF157 RNPEP RNPEPL1 RRM1 RRS1 RTN3 RUSC2 SAMD1 SBF1 SCARB1 SCD SCN1B SCRIB SELENBP1 SELENOH SELENOM SERPINB1 SETX SGTA SH2B2 SMCO1 SMPD4 SNRNP70 SNRPN SNX21 SPEG SPON2 SPSB1 SPX SRI SRL SRRM2 SSBP3 SSBP4 ST3GAL6 STAT5B STK11 SYMPK SYS1 TAB1 TAF15 TAF6 TBL3 TBX1 TBX15 TCAP TCEA2 TCF25 TCF3 TCOF1 TFE3 THAP11 THAP3 THAP7 THOP1 TJP2 TKT TLE2 TLE5 TMBIM1 TMEM108 TMEM179B TMEM223 TMEM250 TMEM50B TNK2 TOB2 TP53I13 TPST2 TRAK1 TRIM28 TRIM65 TRMT1 TSPO TSPOAP1 TSSC4 TUBA1B TUBB TUBB2A TUBGCP2 TXNDC11 UBA1 UBAC2 UBE2R2 UBQLN4 UBTD1 UPK3A UQCRFS1 UVRAG VPS4A WBP2 WDR18 WDR5 YIF1A ZBTB17 ZBTB4 ZBTB7A ZFP36 ZFTRAF1 ZHX2 ZNF444 ZNF576 ZNF672 ZNF692 ZNF784 ZNF787 ZNG1A ZNRF1 ZRSR2 ZSWIM8

Column: PHY2-10-e15398-s001.xlsx-FSF_-_All_sig_correlated_genes-source
Caption: rank correlation coefficient range: −0.53 to −0.48 were identified and are presented in Table **S1**  Table S1  Click here for additional data file
Genes (244): AARSD1 ABCB6 ABHD17A AKT1S1 ANTKMT AP1M1 APRT ARHGEF40 ASB10 ATP6V0C B4GAT1 BAD BANF1 BCL7C BOLA1 BRD7 BRF1 C19orf47 C1orf50 CALR CAPZB CCDC124 CCDC85B CCT8 CDC34 CDH15 CDK5RAP2 CFAP298 CHMP2A CHMP6 CHMP7 CINP CITED2 CLTA CLTCL1 CNOT1 COMT COPE COPS6 COPZ1 CPSF1 CZIB DDA1 DDX39B DGAT1 DYNC1I2 DYNLRB1 EIF1 EIF5A ELMOD3 ELOF1 EMC6 ENTR1 EP400 EPN1 FAM50B FARP2 FBXO7 FBXW5 FEZ2 FLII FUZ GABARAP GNPTG GOT2 GPX4 GRIPAP1 GTF2IRD1 GTF3C1 HDGFL2 HERC1 HIGD2A HNRNPA1 HOOK2 HOXC10 IFT46 IMP3 IMPDH2 INF2 INO80E INTS4 INTS8 IP6K2 IRF2BP1 JSRP1 JUN JUND LDB3 LRSAM1 LSM14A LSM2 LSM4 LSM7 MACROD1 MAGEF1 MALSU1 MAP2K2 MAP3K7CL MCRIP2 METTL21A MKS1 MMAB MN1 MORF4L2 MPG MRFAP1 MRPL42 MRPL48 MRPL57 MRPL58 MRPL9 MRPS25 MRTFA MTOR MYORG MZT2A NAA10 NAA80 NACA NAP1L4 NCOR1 NEB NEDD1 NEU1 NHP2 NOL7 NOSIP NPIPA1 NQO1 NR2F6 NSUN5 NTF4 NUDC NUP188 NXN OBSCN OCEL1 OGFOD3 OTUB1 OTUD5 P4HB PALMD PAXX PCNA PDE4B PDE4DIP PI4KA PIAS3 PIGQ PIGU PIH1D1 PIN1 PLA2G4C PLIN4 PLP2 PMEPA1 POLE POLR2E POP7 PPIA PPP1R14C PPP1R16A PPP2R5B PRKDC PRPF8 PTPMT1 PWWP2B RABL6 RANBP3 RFC2 RGMA RITA1 RNASEK RNPEP RNPS1 RPL13A RPL15 RPL23A RPP38 RPS15 RPS19BP1 SELENOH SF3B3 SFSWAP SGTA SH2B2 SLC35H1 SLC44A2 SLX1B SMARCA4 SMARCD3 SNRNP35 SNRNP70 SNRPA SNRPC SNUPN SPNS1 SPON2 STEAP3 STIMATE-MUSTN1 STK11 STX4 SUGP2 TAF6 TCEA2 TCF25 TCF3 TFPT THOP1 THYN1 TMEM108 TMEM179B TMEM223 TMEM250 TMEM258 TP53I13 TRAPPC9 TRIR TRMT112 TSEN2 TUBB2A TXNDC11 UBALD1 UBE2F UBE2T UBR4 UVRAG VAPA WBP2 WDR18 WDR70 XRCC6 YIF1A YIF1B YIPF3 YWHAE ZBTB17 ZNF444 ZNF672 ZNF688 ZNF692 ZNF814 ZNF865 ZNRF1

Column: PHY2-10-e15398-s001.xlsx-FSF_-_All_sig_correlated_genes-Gene_name
Caption: rank correlation coefficient range: −0.53 to −0.48 were identified and are presented in Table **S1**  Table S1  Click here for additional data file
Genes (244): AARSD1 ABCB6 ABHD17A AKT1S1 ANTKMT AP1M1 APRT ARHGEF40 ASB10 ATP6V0C B4GAT1 BAD BANF1 BCL7C BOLA1 BRD7 BRF1 C19orf47 C1orf50 CALR CAPZB CCDC124 CCDC85B CCT8 CDC34 CDH15 CDK5RAP2 CFAP298 CHMP2A CHMP6 CHMP7 CINP CITED2 CLTA CLTCL1 CNOT1 COMT COPE COPS6 COPZ1 CPSF1 CZIB DDA1 DDX39B DGAT1 DYNC1I2 DYNLRB1 EIF1 EIF5A ELMOD3 ELOF1 EMC6 ENTR1 EP400 EPN1 FAM50B FARP2 FBXO7 FBXW5 FEZ2 FLII FUZ GABARAP GNPTG GOT2 GPX4 GRIPAP1 GTF2IRD1 GTF3C1 HDGFL2 HERC1 HIGD2A HNRNPA1 HOOK2 HOXC10 IFT46 IMP3 IMPDH2 INF2 INO80E INTS4 INTS8 IP6K2 IRF2BP1 JSRP1 JUN JUND LDB3 LRSAM1 LSM14A LSM2 LSM4 LSM7 MACROD1 MAGEF1 MALSU1 MAP2K2 MAP3K7CL MCRIP2 METTL21A MKS1 MMAB MN1 MORF4L2 MPG MRFAP1 MRPL42 MRPL48 MRPL57 MRPL58 MRPL9 MRPS25 MRTFA MT-CO1 MTOR MYORG MZT2A NAA10 NACA NAP1L4 NCOR1 NEB NEDD1 NEU1 NHP2 NOL7 NOSIP NPIPA1 NQO1 NR2F6 NSUN5 NTF4 NUDC NUP188 NXN OBSCN OCEL1 OGFOD3 OTUB1 OTUD5 P4HB PALMD PAXX PCNA PDE4B PDE4DIP PI4KA PIAS3 PIGQ PIGU PIH1D1 PIN1 PLA2G4C PLIN4 PLP2 PMEPA1 POLE POLR2E POP7 PPIA PPP1R14C PPP1R16A PPP2R5B PRKDC PRPF8 PTPMT1 PWWP2B RABL6 RANBP3 RFC2 RGMA RITA1 RNASEK RNPEP RNPS1 RPL13A RPL15 RPL23A RPP38 RPS15 RPS19BP1 SELENOH SF3B3 SFSWAP SGTA SH2B2 SLC35H1 SLC44A2 SLX1B SMARCA4 SMARCD3 SNRNP35 SNRNP70 SNRPA SNRPC SNUPN SPNS1 SPON2 STEAP3 STIMATE-MUSTN1 STK11 STX4 SUGP2 TAF6 TCEA2 TCF25 TCF3 TFPT THOP1 THYN1 TMEM108 TMEM179B TMEM223 TMEM250 TMEM258 TP53I13 TRAPPC9 TRIR TRMT112 TSEN2 TUBB2A TXNDC11 UBALD1 UBE2F UBE2T UBR4 UVRAG VAPA WBP2 WDR18 WDR70 XRCC6 YIF1A YIF1B YIPF3 YWHAE ZBTB17 ZNF444 ZNF672 ZNF688 ZNF692 ZNF814 ZNF865 ZNRF1
